Paper: PMC6663990
Gene lists read by software from the paper's tables and supplementary files (Rummagene). Names were converted to human gene symbols, whatever the organism studied; row order is not kept.

Column: bsr-39-bsr20182319.nxml--Gene
Caption: differences consisting of the up-regulation of three proteins and the down-regulation of three proteins (**Table 3**)  Proteins exhibiting significant fold changes 1 month after the end of the RTFCN3PRDX2APOA1FN1AHSGSERPIND1
Genes (6): AHSG, APOA1, FCN3, FN1, PRDX2, SERPIND1

Column: bsr20182319_Supp2.xlsx-S1_Results_of_DDA_analysis-Gene_names
Genes (145): A1BG, A2M, ABAT, ADAMTS20, AFM, AGT, AHSG, AMBP, ANK3, APOA1, APOA2, APOA4, APOB, APOC3, APOD, APOE, APOH, APOL1, APOM, ARHGEF39, ARL2, ATRN, BRWD3, C10orf90, C16orf46, C1R, C1RL, C1S, C2, C3, C4BPA, C5, C7, C8A, C9, CATSPERT, CBY2, CD14, CD5L, CDH13, CENPF, CEP295, CFAP99, CFB, CFH, CFI, CFP, CLU, COL4A4, CP, CPN1, CPN2, CUL9, DAO, DBH, DCD, DMD, DNAJC6, DRC4, DSP, EDNRB, EHD1, ERC2, F10, F13A1, F2, FABP5, FBLN1, FCN3, FETUB, FLG2, FN1, FZR1, GALT, GC, HBA1, HBA2, HBB, HBD, HP, HPX, IGSF21, INTS2, ITIH2, ITIH4, KCNT2, KCNU1, KNG1, KRT1, KRT17, KRT2, KRT6B, KRT9, LRG1, LUM, LYZ, MED24, MIDEAS, MOAP1, MYH15, MYO7B, MYO9B, NAV3, ORM1, PATJ, PGLYRP2, PIGR, PIKFYVE, PLG, POLB, POLR2E, PON1, PRDM15, PRG4, PROS1, PRR4, PZP, RBP4, RIF1, RPN2, SAP30BP, SCUBE2, SERPINA1, SERPINC1, SERPINF2, SH2D7, SHBG, SLIT2, SPATA31H1, SRRM2, SSNA1, TARS1, TF, THEMIS, TIMP3, TRMT10A, TTN, TTR, TUSC2, UNC13B, VILL, VTN, VWF, YEATS2, ZC3H7A

Column: bsr20182319_Supp2.xlsx-S2_Results_of_DIA_analysis-GeneName
Genes (242): A1BG, ACTA1, ACTB, ACTBL2, ADGRF5, AFM, AGT, AHSG, ALB, AMBP, AMPH, AMY1A, ANPEP, ANXA1, ANXA2, APCS, APOA1, APOA2, APOA4, APOB, APOC1, APOC3, APOD, APOE, APOH, APOL1, APOM, ARG1, ATRN, AZGP1, B2M, BCHE, BCR, BLMH, BTD, C1QB, C1QC, C1R, C1RL, C1S, C1orf50, C2, C3, C4B, C4BPA, C4BPB, C5, C7, C8A, C8B, C8G, C9, CA1, CA2, CACNA2D1, CALM1, CALML3, CALML5, CASP14, CD14, CD163, CD5L, CDH13, CDH5, CDSN, CFB, CFH, CFP, CHL1, CLU, CNDP1, CNTN1, CP, CPA4, CPN1, CPN2, CRISP3, CTSD, CTSK, CYFIP2, DBH, DCD, DEFA1, DMBT1, DOCK10, DPP4, DSG1, DSG2, DSP, DYNC1LI1, EEF1A1, ENO1, EPPK1, F10, F13B, F2, F5, FABP5, FCGBP, FCGR3A, FCN3, FETUB, FGA, FN1, GAPDH, GC, GGH, GON4L, GPLD1, GPX3, GRN, H2AC18, H2BC5, H4C1, HABP2, HBA2, HBB, HBD, HBG1, HECTD4, HLA-A, HLA-B, HP, HPR, HPX, HRG, HRNR, HSPA8, ICAM1, IGL, IGLL1, IGLL5, IL1RAP, ISLR, ITIH1, ITIH2, ITIH4, JCHAIN, JUP, KLKB1, KNG1, KRT1, KRT10, KRT13, KRT14, KRT15, KRT16, KRT17, KRT19, KRT2, KRT31, KRT32, KRT33A, KRT33B, KRT35, KRT36, KRT38, KRT4, KRT5, KRT6A, KRT6B, KRT72, KRT75, KRT76, KRT78, KRT80, KRT85, KRT9, LCAT, LCP1, LGALS3BP, LRG1, LTF, LUM, LYZ, MASP1, MASP2, MSN, MUCL1, MYL6, NAP1L2, NCAM1, NCKAP1, OBI1, OR4X1, ORM1, ORM2, PGK1, PGLYRP2, PHYH, PIGR, PIP, PITPNM2, PKM, PLG, PON1, PON3, PRDX1, PRDX2, PROC, PROS1, PROZ, PRR4, PSMD1, PZP, RAPGEF4, RBP4, RDH11, RING1, RPSA, S100A7, S100A8, S100A9, SAA4, SBSN, SERPINA1, SERPINA3, SERPINA6, SERPINA7, SERPINB3, SERPINB4, SERPINC1, SERPIND1, SERPINF2, SERPING1, SFN, SHBG, TF, TFRC, TGFBI, TGM3, TRPS1, TTC7A, TTR, VASN, VCAM1, VNN1, VTN, VWF, YWHAE, YWHAZ, ZNF793
